Paper: PMC11163813
Source: Rummagene, which extracts columns of genes from supplementary tables. Genes are given as human symbols even where the study used another organism, and not in the table's order.

Column: 12964_2024_1683_MOESM2_ESM.xlsx-Table2-Supplementary_Table_2_Primers_for_Real-time_Polymerase_Chain_Reaction
Genes (13): ACTB, CCN4, CCND1, CD44, CDH1, CDH2, CTNNB1, FOSL1, IL33, JUN, LGR5, MYC, VIM
